Paper: PMC5418189
Gene lists read by software from the paper's tables and supplementary files (Rummagene). Names were converted to human gene symbols, whatever the organism studied; row order is not kept.

Column: ACEL-16-488-s001.xlsx-S4_Fold-changes_mito_genes-Gene_symbol
Caption: in the PR‐branch, and 88 in the FKK‐branch (P < 0.05, branch‐site test; Tables **S1–S3**)  Table S1 Results of positive selection analysis in the N‐branch, ranked by P‐value. Table S2 Results of positive selection analysis in the PR‐branch, ranked by P‐value. Table S3 Results of positive selection analysis in the FKK‐branch, ranked by P‐value. Table S4 Comparison of fold‐changes in expression of mitonuclear and mitochondrial biogenesis gene sets. Table S5 Overview of the tested genes. Table S6 List of genes used to construct the tree in Fig. 1. Table S7 List of background genes used for GO analysis. Table S8 List of genes used as background for the simulation experiment (5–95% expression quantile of the PSGs). Table S9 List of mitochondrial biogenesis genes within the background genes list (Table S7). Table S10 Entrez orthologs of PSGs. Table S11 Expression levels of all tested genes. Table S12 Statistics of read data for each library. Table S13 Complete list of Nothobranchius PSGs overlapping with PSGs in long‐lived mammals  Click here for additional data file
Genes (22): FOXRED1, NDUFS2, MRPS31, ATP5MF, FASTKD1, MTG2, NDUFB5, EARS2, MRPL57, RARS2, POLRMT, MRPL3, NDUFV3, PTCD3, LRPPRC, FASTKD5, NDUFAF1, NDUFV2, NDUFS5, MTIF3, MRPS26, OXA1L

Column: ACEL-16-488-s001.xlsx-S9_mito_biogenesis_genes-Unnamed_1
Genes (191): QRSL1, MRPL38, DLST, VCP, FASTKD1, MRPL15, MRPL16, CHCHD1, NDUFS8, NDUFB5, TSFM, COX10, TFB2M, IMMP2L, ATP5PO, MRPL17, MRPS10, MRPL39, COX6A1, MRPS17, MRPS5, NDUFV2, MRPL40, NDUFS4, MRPS33, SURF1, MRPS11, MRPL20, IDH3A, NDUFB4, ETFDH, MTRF1L, MRPL10, DHTKD1, MRPL57, PINK1, BDNF, PTCD3, UCP2, MTERF2, ATP5PB, OXA1L, MRPS26, NDUFA13, MRPL2, NDUFA2, NDUFA6, MRPS2, MRPL21, MRPL23, NDUFAF1, NSUN4, MYBBP1A, SUCLG1, NDUFS1, NDUFAF3, MRPL22, CISD3, COXFA4, GFM1, NDUFB9, BLOC1S1, DMAC2L, GATB, UQCC1, DLD, IDH3B, IARS2, MTFR1, ETFB, ATP5PD, UQCRQ, NDUFAF5, SUPV3L1, MRPL32, SDHD, DARS2, MRPL19, ATP5F1B, BAX, NDUFA11, TUFM, MRPL52, DLAT, MRPL28, NDUFB10, UQCC2, NDUFAB1, NDUFS5, CAT, ACO2, HARS1, PARK7, COX4I2, PIK3CA, RARS2, SUCLG2, SLC25A33, MRPS9, NDUFB6, MRPS18A, DAP3, PANK2, MTRF1, GATC, NDUFS7, COX20, NDUFA8, MRRF, MRPL18, POLRMT, MRPS12, NDUFS2, NDUFV1, MRPS30, SDHAF2, MRPS14, MRPL11, MDH1, NDUFA12, ATP5F1D, MRPL27, SDHA, MRPL24, FASTKD4, DNAJC15, NDUFA10, PMPCB, COQ7, NDUFS6, GADD45GIP1, TRAP1, COQ9, CYC1, IDH3G, MRPL3, MRPL51, MRPL46, MRPS7, MRPL43, SDHC, MRPL53, MTO1, TEFM, NDUFAF6, SUCLA2, UQCRB, CS, LRPPRC, MRPL13, COX15, NDUFC2, MRPS18C, MTG2, ALDH5A1, MPV17L2, MRPL37, MRPS15, NDUFAF2, MRPS24, COX4I1, ADSL, PDHB, MDH2, MRPS22, MRPS34, MRPL44, GFM2, CHCHD5, ATP5MG, NDUFB11, MRPL1, NDUFS3, NDUFB7, ME3, UQCRC1, MRPL48, MRPS16, ATP5PF, KGD4, UQCRH, C1QBP, AARS2, ACO1, YARS2, NDUFA9, AURKAIP1, ATP5F1C, MTIF2, IDH1, COX5A

Column: ACEL-16-488-s001.xlsx-S9_mito_biogenesis_genes-Unnamed_4
Genes (219): MRPL3, MRPL27, MRPL38, NDUFS8, PIK3CA, MRPL17, TRAP1, ATP5PD, NDUFA10, CHCHD1, MRPL15, MRPL39, DLAT, MRPS15, MRRF, NOA1, MRPS14, HARS1, MRPS28, ALDH5A1, MRPL51, NDUFS3, NDUFAF4, MRPL20, MRPS35, NDUFB4, SURF1, MRPS31, MYBBP1A, CYC1, MRPL22, QRSL1, BLOC1S1, TSFM, COX5A, CS, ATP5F1B, MRPS16, MDH1, SIRT3, CAT, NSUN4, MRPS17, NDUFS5, MRPS9, MRPS33, MRPS34, MRPL24, GFM1, DHTKD1, UQCC1, NDUFAB1, UQCRB, OXA1L, MTRF1L, NDUFA13, MDH2, NR4A3, MRPL16, MRPL23, DLST, GFM2, SDHC, MRPL46, MTG2, MRPS7, ATP5MG, AARS2, MTERF4, OPRK1, PPARGC1A, NDUFAF1, MTFR1, NDUFA2, MRPS24, MRPL44, IARS2, PRDM16, ME3, FASTKD1, FASTKD4, MRPS18A, MTERF2, MPV17L2, NDUFV1, MRPS30, ATP5F1D, KGD4, MRPL37, NDUFV2, DLD, IDH3B, ATP5PB, TEFM, MRPS11, MRPL40, MRPL1, PMPCB, TUFM, PARK7, COX4I1, SUPV3L1, MRPL48, TFB2M, MRPS18C, MRPL18, MTFR1L, ATP5PO, SUCLG1, MRPS22, AURKAIP1, COXFA4, COX4I2, MRPS2, SDHAF2, GATB, TFAM, GATC, MRPS23, UCP2, SUCLA2, UQCRH, MTRF1, MRPL10, UQCC2, NDUFAF2, NDUFB6, ETFDH, MRPL57, MRPL9, MRPL11, ATP5F1C, NDUFB11, ATP5PF, NDUFAF6, MTERF1, GADD45GIP1, COQ9, LRPPRC, CHCHD5, MRPS26, NDUFA11, NDUFA9, FXN, MRPS18B, FASTKD2, ACO1, COX10, MRPL58, MRPL55, NDUFAF3, MRPL19, MRPL13, ACO2, COX15, MRPL43, SDHD, SUCLG2, POLRMT, SCO2, UQCRQ, ADSL, DMAC2L, MRPL53, NDUFB10, PTCD3, IDH3A, PINK1, NDUFB5, UQCRFS1, COX20, NDUFS7, NDUFAF5, IDH3G, IDH1, MRPL52, MRPL32, NDUFA8, VCP, MRPS10, MRPL2, MRPS5, NDUFA12, MRPL21, MRPL28, CISD3, DNAJC15, NDUFC2, MTIF2, RARS2, DARS2, UQCRC1, ETFB, SDHA, NDUFS2, MTIF3, DAP3, MRPS12, NDUFA6, C1QBP, NDUFS4, PANK2, COQ7, NDUFB7, PDHB, BAX, SLC25A33, NDUFV3, BDNF, IMMP2L, NDUFS1, FASTKD5, NDUFS6, MTFMT, NDUFB9, COX6B1, YARS2, MALSU1, COX6A1

Column: ACEL-16-488-s001.xlsx-S9_mito_biogenesis_genes-Unnamed_7
Genes (215): BAX, DHTKD1, MRPL52, SUCLG1, MRPS23, IDH3A, MRPS11, LRPPRC, NDUFB9, MTERF4, MRPS33, FASTKD4, ATP5F1C, MRPL16, KGD4, PINK1, MRPL48, MRPS9, NDUFS7, COX6B1, ATP5MG, MRPS16, DNAJC15, DARS2, NDUFAB1, YARS2, MRPL23, MRPS2, SLC25A33, NDUFB5, MRPL2, CISD3, SCO2, NDUFS4, CS, MRPL3, NDUFAF1, IDH1, NDUFV2, NDUFAF7, MRPS15, MRPL40, COX20, GFM2, ETFB, GFM1, SURF1, NDUFA8, NDUFC2, COX10, NDUFA12, TSFM, NDUFB6, PDHB, COX4I2, ADSL, MDH1, COXFA4, NSUN4, MTG2, TFB2M, ATP5PB, ACO1, ATP5F1D, NDUFS5, NDUFS6, MRPL28, ATP5F1B, MRPL27, ETFDH, NOA1, MRPL18, MTFMT, MRPS5, NDUFAF6, FASTKD1, TRAP1, NDUFS1, MRRF, NDUFV1, BDNF, MRPS18C, CYC1, PMPCB, NDUFB4, DAP3, UQCRQ, MRPL1, GADD45GIP1, C1QBP, HARS1, MRPL19, MRPS12, DLD, IARS2, CAT, MTFR1, MRPL21, NDUFAF2, IMMP2L, MRPL17, MPV17L2, PANK2, MRPS31, UQCRB, DLST, MRPL46, ATP5PO, CHCHD1, MRPL43, UQCRFS1, PTCD3, UQCC2, TUFM, NDUFB7, ATP5PD, MRPL24, COQ7, COX5A, SIRT3, NDUFS3, AURKAIP1, MRPL55, MTIF2, MRPL32, IDH3G, MTIF3, MRPS10, TEFM, GATC, ME3, NDUFA9, RARS2, SDHAF2, MRPS14, ALDH5A1, UQCRH, IDH3B, MRPS7, MRPS28, MRPL13, MRPS26, MRPL53, SDHA, OPRK1, MRPL15, MRPS34, NDUFA6, BLOC1S1, SDHC, MRPL38, PIK3CA, POLRMT, VCP, CHCHD5, COX6A1, NDUFS8, NDUFV3, MTRF1L, FASTKD5, COX4I1, MRPL44, MRPS18B, MRPS17, MDH2, MTERF1, MRPS24, MRPL20, SUPV3L1, NDUFA10, NDUFA13, PARK7, MRPS18A, MRPL9, MTFR1L, MRPL39, SUCLA2, MRPL58, NDUFB11, MRPS22, MALSU1, NDUFAF5, MRPL11, DLAT, NDUFA11, NDUFB10, MRPL37, FASTKD2, GATB, TFAM, MTERF2, MRPS30, SUCLG2, FXN, OXA1L, COQ9, NDUFAF3, MRPL51, ACO2, SDHD, ATP5PF, MRPL10, COX15, NDUFS2, AARS2, UQCRC1, MTRF1, PPARGC1A, MYBBP1A, MRPL22, MRPL57, DMAC2L, NDUFAF4, QRSL1, NDUFA2

Column: ACEL-16-488-s001.xlsx-S9_mito_biogenesis_genes-Unnamed_10
Genes (330): PRELID1, NDUFB9, MRPS35, HARS1, CS, SDHA, COX10, COA3, SURF1, MRPL43, UQCRFS1, MRPL16, PMPCB, C1QBP, TFAM, ETFDH, FH, UCP3, ATP5F1B, NDUFA7, PIK3CA, MRPL38, ATP5PD, GADD45GIP1, NNT, MTFR1, PDHA1, ACTN3, DNM1L, DARS2, TRMT61B, UQCR10, MRPL40, TIMMDC1, TSFM, VCP, NDUFAF6, NDUFA3, PARK7, MRPL12, QRSL1, NDUFV3, SDHC, NFATC3, SIRT3, FASTKD4, NDUFB11, MTERF4, FXN, YARS2, MRPS22, MRPL50, MYBBP1A, SUPV3L1, MFF, SUCLA2, MRPL11, TEFM, MRPS14, MRPS15, BAX, OPA3, ALDH5A1, MRPL3, SDHB, SLC25A12, MDH1B, NDUFAF3, NOS2, TRMT10C, PDHA2, MRPL9, OGDHL, NDUFV1, NDUFC2, MRPS7, NDUFA9, PINK1, MALSU1, UQCRC1, BNIP3, BLOC1S1, ATP5ME, MRPL14, ATP5MC3, NDUFAF1, NDUFV2, MTRF1L, NDUFA13, MRPL37, MRPS24, ATP5MF, NDUFS8, ATP5MG, AURKAIP1, COX6B1, PID1, MRPS31, COQ9, FASTKD2, MRPL21, MTG1, DLD, MTM1, NDUFA12, IDH3G, POLRMT, MRPL54, FASTKD3, SLC25A27, ATP5PO, FIS1, COQ7, COX6A1, PTCD3, MTRF1, MRPL47, MRPS16, MRPS10, SLC25A13, SSBP1, MRPL45, MRPL42, MRPL53, ATP5MC1, MRPL35, MTFMT, MRPL36, COX4I2, GATC, UQCC2, COX19, NDUFA2, IARS2, MRPS28, ADSL, GPD1, ACO1, MTIF2, IDH1, MRPS12, ATP5F1D, UQCC3, SUCLG1, MECP2, MRPL22, MTERF1, COX5A, DNAJC15, MRPL34, CERT1, GATB, CAT, NDUFC2-KCTD14, MRPS21, MRPL27, SLIRP, MRPS33, ACO2, ATP5PF, COX5B, MRPL19, MRPL49, MRPL33, SUCLG2, IMMP2L, PDHB, NDUFA11, MRPL32, NDUFAF7, SLC25A23, NDUFA5, NDUFAF2, NDUFAB1, UCN, MRRF, UCP2, UQCRH, ATP5F1A, IDH3A, MDH1, BDNF, MRPS17, EARS2, MRPL13, MRPL48, NDUFB8, MRPL55, IDH3B, MRPS5, COX8A, MTFR1L, PANK2, FASTKD1, MRPL52, COX4I1, MRPL23, UQCR11, PPARGC1A, TRAP1, CHCHD1, SLC25A14, MRPL24, TFB2M, RARS2, ATP5F1E, OPRK1, SCO2, MPV17L2, ATP5MC2, MRPL18, MRPS18B, IDH2, MRPL44, ETFA, COX7A2L, DHTKD1, GFM1, MRPL58, AARS2, NSUN4, MRPL1, CYCS, SLC1A3, PNPT1, NDUFS5, NDUFS1, MRPS25, MRPL51, POLG2, UQCC1, MRPL10, MRPS6, MRPS30, NDUFB5, UCP1, LRPPRC, NDUFB10, MTO1, MRPS34, NDUFS4, MRPL15, DLAT, NDUFA1, NDUFS2, SLC25A33, NDUFAF5, NDUFS3, MRPL39, UQCRQ, TUFM, MRPL2, NDUFB1, NUBPL, PRKACA, NDUFC1, MRPL4, MRPL30, TARS2, MDH2, MTIF3, CYC1, NDUFB4, MRPL57, CISD1, NFATC4, ETFB, NDUFS7, MRPS18A, MTRFR, SDHAF2, MRPS27, SDHD, PPARGC1B, BCL2L1, NDUFB2, OGDH, DLST, MTFR2, MTERF2, ATP5PB, POLDIP2, UQCRB, COX6C, COXFA4, COX8C, ELAC2, OXA1L, MRPS26, FASTKD5, MRPL41, CBFA2T3, MYH14, MRPL20, NR4A3, NDUFA6, MRPS18C, MRPS11, NDUFB6, UQCRC2, NOA1, PRDM16, COX7B, NDUFA8, COX20, HIF1A, NDUFB7, ME3, NDUFA10, CHCHD5, NDUFS6, CYP1A2, COX7C, NDUFAF4, DAP3, ATP5F1C, GFM2, MRPS23, MRPL28, MTG2, DMAC2L, NDUFB3, MRPL17, KGD4, COX15, SLC25A25, MRPL46, MRPS9, MRPS2, SNCA

Column: ACEL-16-488-s001.xlsx-S10_PSGs_as_entrez-Unnamed_1
Genes (52): CALCOCO1, BLOC1S5, TMEM170B, NDUFA10, KCNH7, NTPCR, SELENOO, ABCF1, ASXL1, MTFP1, SPNS1, GSKIP, UBE3A, UNC93B1, RARS2, NDUFAF1, NUDT2, GLDC, TMEM234, NDUFS2, ITGB2, LEF1, DPH1, ST13, COMMD3, POLR2B, UGT8, SCFD2, JAKMIP2, DHDDS, RRP7A, CLIC2, CLYBL, ABAT, CBLN1, VDAC1, RPH3A, FOXRED1, TVP23B, FLII, NRCAM, MPC2, PDLIM2, PHOSPHO1, EXOSC7, GSTA5, ESD, DEGS1, KPNB1, POLR3D, CDC40, LYRM7

Column: ACEL-16-488-s001.xlsx-S10_PSGs_as_entrez-Unnamed_4
Genes (51): TFB2M, TCP11L2, FBLN5, CDHR5, ETAA1, MAPK4, FYRD1, GTPBP2, APOA1, ENPP2, CENPU, FASTKD5, MTIF3, ZBTB40, FAM234B, ZNF346, MRPL57, ATP6AP2, DDX52, COX18, MCF2L, POLRMT, R3HCC1, ETHE1, METTL21A, SNTG2, COL4A2, GSTK1, IER2, PTCD3, SLF2, TAF1C, NDUFB5, MAPK8IP2, DECR2, MRPS31, MRPS26, E2F6, TNC, ZNF593, BLNK, EPN2, SSBP1, CHCHD1, MARK3, THBD, CD55, LSAMP, M6PR, CDCA5, MRPL53

Column: ACEL-16-488-s001.xlsx-S10_PSGs_as_entrez-Unnamed_7
Genes (69): FBXO25, TFB2M, CARD11, NDUFV2, IL6ST, ETAA1, CMKLR1, PLEKHG3, FLT1, PUSL1, PIAS1, ST6GALNAC4, SCAF11, SHISA5, NQO1, FASTKD5, SCAMP4, CMTM6, CFP, TAF1C, RAB11FIP3, DXO, MED6, STK10, NDUFV3, CHM, RMDN3, WDR44, POP4, TSPAN15, ATP2A3, ATXN7L1, SNAPC2, MRPL3, FAM171B, PCOLCE, SLC35B1, FAM114A2, APOA1, CLCC1, RAP1GAP, LRPPRC, MTG2, CLTC, CALCA, POLRMT, LEO1, OXA1L, CD2, TIE1, MTERF1, OTUD1, LDB1, GOLM1, KIAA1143, RIC3, FASTKD1, RNF215, DIS3L2, ACADL, TRPM2, TBCB, NDUFS5, PINX1, LECT2, ARHGEF12, WDR89, MRPL23, TACO1

Column: ACEL-16-488-s001.xlsx-S13_Overlaps_long-lived_species-Positively_selected_genes_in_our_work_that_were_previously_identified_in_studies_of_long-lived_species_as_well
Genes (17): ZFHX2, PINX1, RPH3A, TRARG1, SCAMP4, ATP2A3, CDCA5, TNC, ARHGEF12, EPN2, EXOSC7, CD55, CMKLR1, ABAT, RRP7A, COL4A2, POLRMT
